Gene lists read by software from the paper's tables and supplementary files (Rummagene). Names were converted to human gene symbols, whatever the organism studied; row order is not kept.

Genes (61): MTSS1, SIN3A, TP53, CASP3, EGFR, F8A1, XRCC6, HIP1, TCERG1, DLG4, GRB2, CREBBP, UTP14A, SH3GLB1, NCOR1, PFN2, CTBP1, HYPK, TAF4, RASA1, TUBB, GIT1, SAP30, CASP1, F8A2, GPRASP2, PIAS4, AP2A2, REST, ELP1, TRIP10, OPTN, MAP3K10, CBS, CASP6, HAP1, UBE2K, TPR, HIP1R, PRPF40A, F8A3, SH3GL3, MED31, SETD2, TGM2, PACSIN1, CRMP1, GAPDH, TBP, AKT1, H2AP, CHD3, SYMPK, FICD, CEP126, SP1, FEZ1, PRPF40B, ZDHHC17, SUMO1, PDK2
Column: v1.xml-Table_2-GeneSymbol

Paper: PMC3469163
